Paper: PMC11348898
Gene lists read by software from the paper's tables and supplementary files (Rummagene). Names were converted to human gene symbols, whatever the organism studied; row order is not kept.

Column: peerj-12-17816-s004.xlsx-geneCor_result-gene
Genes (21): CCR7, VSIG4, IRF5, PTGS2, CD1C, HLA-DPA1, CD8A, CD19, HLA-DQB1, HLA-DPB1, MS4A4A, NOS2, CD8B, CD163, ITGAX, CD4, NRP1, CEACAM8, ITGAM, CD79A, HLA-DRA
